Paper: PMC4228238
Gene lists read by software from the paper's tables and supplementary files (Rummagene). Names were converted to human gene symbols, whatever the organism studied; row order is not kept.

Column: 1471-2407-13-518.nxml--Symbol
Caption: profile of Caco-2 cells exposed to either hypoxia or the hypoxia mimetic DMOG. Figure **1**  Genes included on the angiogenesis PCR array and expressed by Caco-2 cellsHypoxiaAKT1ANGPT1ANGPTL3ANGPTL4ANPEPCCL11CCL2COL18A1COL4A3EDG1EFNA1EFNA3EFNB2ENGEPHB4EREGFGFR3FLT1HIF1AHPSEID1ID3IGF1IL6IL-8ITGAVITGB3JAG1KDRLAMA5MMP2MMP9NOTCH4NRP1NRP2PDGFAPECAM1PLAUPLXDC1SERPINF1SPHK1TGFATGFB1TGFB2TGFBR1THBS1THBS2TIMP1TIMP2TNFAIP2VEGF
Genes (49): TNFAIP2 HIF1A NRP2 IL6 TIMP2 TGFA JAG1 TGFBR1 PDGFA NOTCH4 MMP9 THBS2 IGF1 LAMA5 MMP2 ITGB3 AKT1 ID1 PECAM1 KDR CCL11 TIMP1 EFNA1 ANGPTL3 ITGAV EFNB2 TGFB1 SERPINF1 ID3 SPHK1 PLXDC1 THBS1 TGFB2 HPSE ANPEP FLT1 CCL2 PLAU EREG FGFR3 ANGPT1 VEGFA COL4A3 EPHB4 EFNA3 ANGPTL4 COL18A1 ENG NRP1
